Paper: PMC11971081
Gene lists read by software from the paper's tables and supplementary files (Rummagene). Names were converted to human gene symbols, whatever the organism studied; row order is not kept.

Column: 12672_2025_2222_MOESM1_ESM.txt--MPT
Genes (29): AKT1 APAF1 ARHGDIB ATM BAD BAK1 BAX BCL2 BIRC2 CASP1 CASP10 CASP2 CASP4 CASP6 CASP9 DFFA DFFB DIABLO EIF2S1 ENDOG GZMB LMNA LMNB1 LMNB2 PARP1 PRF1 PRKCB STAT1 TLN1
